Paper: PMC7065373
Gene lists read by software from the paper's tables and supplementary files (Rummagene). Names were converted to human gene symbols, whatever the organism studied; row order is not kept.

Column: 13567_2020_Article_764.nxml--Name
Caption: manufacturer’s instructions (Merck Life Science A/S, Søborg, Denmark). For RNA extraction a total of **2**  List of the primers used in RT-qPCR analysis of mRNA expression of selected host genesbcl-2Reversebaxcaspase-8caspase-9caspase-3IL-6IL-4IL-10TNF-αβ-actin
Genes (6): CASP3, CASP9, IL10, IL4, CASP8, IL6
